Paper: PMC3598701
Source: Rummagene, which extracts columns of genes from supplementary tables. Genes are given as human symbols even where the study used another organism, and not in the table's order.

Column: pone.0059398.s002.docx-0-Analyte
Caption: trend = 1.70×10−7, OR = 4.05, 95% CI = 2.08–7.87 (Figure 2, Table S1, **Table S2**)  Interactions between urinary 4-t-OP, 4-n-OP, 2, 3, 4-TCP, 2, 4, 5-TCP levels and polymorphisms on Male Infertility.(DOCX)  Click here for additional data file
Genes (9): CYP2S1, CYP2C19, CYP1A1, NAT1, CYP2C9, CYP2B6, SULT1E1, CYP2C8, NAT2
